Source: Rummagene, which extracts columns of genes from supplementary tables. Genes are given as human symbols even where the study used another organism, and not in the table's order.

Genes (6): CD4, CR2, PTPRC, CD5, CD14, CD34
Column: main.nxml--Antigen
Caption: Laboratories use a variety of different antibodies in different combinations for immunophenotyping. **Table 17-7**  Antibody Panels for Characterization of Canine and Feline Leukocytes by Flow Cytometry†CD3CD4CD5CD8αCD14CD21CD34CD45CD8α/β

Paper: PMC7158337
